Paper: PMC11283907
Gene lists read by software from the paper's tables and supplementary files (Rummagene). Names were converted to human gene symbols, whatever the organism studied; row order is not kept.

Column: physiolgenomics.00134.2023.nxml-Table_4-Transcription_Factor
Genes (14): BSX CTBP2 DDX4 DLX5 GATA3 JAZF1 NFKB1 OTP PAX7 RAD21 REST SHOX2 STAT1 SUZ12
